Paper: PMC12115714
Source: Rummagene, which extracts columns of genes from supplementary tables. Genes are given as human symbols even where the study used another organism, and not in the table's order.

Column: viruses-17-00708.nxml-Table_5-Differentially_Expressed_Genes_Containing_Differential_Methylation
Genes (6): ANXA2, MAN2B1, MCM4, PDXK, RANBP3, SH3GL1
